Paper: PMC6688916
Gene lists read by software from the paper's tables and supplementary files (Rummagene). Names were converted to human gene symbols, whatever the organism studied; row order is not kept.

Column: v1.xml-Table_E1-Genename
Genes (6): TRAK1 CAMTA1 MUC16 KCNJ12 CACNA1B TNFRSF9
